Source: Rummagene, which extracts columns of genes from supplementary tables. Genes are given as human symbols even where the study used another organism, and not in the table's order.

Genes (80): ADCY5 AKR1C1 ATP2B3 BMPR2 BPTF CAAP1 CFAP251 CLPTM1L COA7 COL17A1 CYP17A1 DNAH14 DNAH9 DONSON DPY19L4 EFCAB8 EYA4 FASTKD3 FAT4 GJE1 GPATCH2L HAND2 HAP1 HECTD2 HNF4A HOXB8 HTR3A HTRA1 KCNH7 KDM3B KIF9 LGSN LPA LSM8 LYST MGME1 MKRN3 MSTN MUC16 MUC19 MUC6 MYNN MYO18B NCAM2 NCKIPSD NDST2 NEB NRK NUP188 OR10G2 OR4C46 OR4S2 PCDHB9 PHLDA1 PIN4 POM121L2 PYGL RGS9 RNF212 RRAGC SEC16A SEC24C SERPINA10 SOX14 SPAG17 SPEF2 TACR2 TCF20 TIPE1 TMC3 TTC7A UBQLNL UBR4 VPS13D XYLT2 ZCWPW1 ZFYVE9 ZNF221 ZNF345 ZNF462
Column: Table1.xlsx-SNV-Unnamed_7

Paper: PMC11422106
